Gene lists read by software from the paper's tables and supplementary files (Rummagene). Names were converted to human gene symbols, whatever the organism studied; row order is not kept.

Genes (14): CCND1, CCND2, CDK4, CDK6, CDKN2A, EGFR, MET, MYC, MYCN, NF1, NF2, PDGFRA, PTEN, RB1
Column: vdz015_suppl_supplementary_table_5.docx-0-Supplementary_Table_5_Gene_copy_number_variations_in_primary_and_secondary_IDH-mutant_glioblastomas; vdz015_suppl_supplementary_table_4.docx-0-Supplementary_Table_4_Methylation_subgroups_and_copy_number_variations_in_IDH-mutant_glioblastomas
Caption: clinical parameters revealed that CDKN2A deletion was enriched in secondary glioblastoma (P = .034; **Supplementary Table 5**)  Click here for additional data file

Genes (17): CCND1, CCND2, CDK4, CDK6, CDKN2A, EGFR, MDM4, MET, MYC, MYCN, NF1, NF2, PDGFRA, PPM1D, PTEN, RB1, SMARCB1
Column: vdz015_suppl_supplementary_table_3.docx-0-Supplementary_Table_3_Survival_analysis_of_copy_number_variations
Caption: glioblastomas, and this was the most common alteration among the gene list (Fig. 1, **Supplementary Table 3**)  Click here for additional data file

Paper: PMC6798792
